Paper: PMC10589940
Source: Rummagene, which extracts columns of genes from supplementary tables. Genes are given as human symbols even where the study used another organism, and not in the table's order.

Column: 12957_2023_3229_MOESM2_ESM.csv--genename
Caption: The pathological subtype, FIGO stage, ER, PR, HbA**1**  Additional file 2: Supplementary Table S1. DEGs between living and deceased CNL patients from TCGA database
Genes (861): NDUFB5, DACT2, APOBEC3C, GZMB, RGS9BP, JOSD1, DNTTIP2, CPS1, ABCC11, FBP2, ENTREP2, RTN4IP1, MACROH2A1, RIOK2, MCCC1, RPL14, ADGRV1, SIRT2, EIF3E, SURF6, C14orf93, ALDH1L2, ELAVL4, DLG5, FAM153A, PCSK4, CHRNB2, SEC22C, FAM111B, NDUFAF4, TAGLN3, CCN6, DNAJA2, DDX28, CDCA5, MAFF, XPOT, CAMK4, SKA1, POLQ, MRPL48, RPL30, MRPL39, COQ3, PLEKHJ1, DLX3, DARS2, MMUT, RARS1, ANKRD66, HSPA1L, RAC3, MAK16, PLA2G2A, PCK2, UBA3, EEF1E1, ABCB11, RIPPLY3, SRXN1, CWH43, CMC2, TRPC3, FBXO28, CELF4, KIF2C, GNB3, TMEM74, CKM, GTF2IRD2B, PAXIP1, TBC1D31, LIPG, EIF3J, NPM1, PSEN1, RARS2, SOX14, AFG2B, SPRYD7, PAOX, KNSTRN, HSPA1A, ADSS1, CLEC2L, ABCB7, ACTR8, PDHB, SYN1, OXCT1, ABHD5, NKAIN3, GLCE, SYP, NSA2, PTPN2, CASP7, COPS3, NUSAP1, GP5, TAF11, CYP24A1, GLRX2, IRAK4, PLP2, SIRT4, EIF2S2, MTIF2, CCT3, ZNF703, ZNF843, CFDP1, EXO1, CYP2C8, ALX4, RTCA, SRPK1, ABT1, TRPM6, GGCT, ZNF16, NKRF, COPS5, DNAJC21, CRYAB, TICRR, PDE9A, EEFSEC, POU6F2, MTO1, CYC1, UTP14A, TMEM70, CLNK, NCBP3, MRPL3, CFAP299, MRPL1, CGAS, SLC35D3, CACNA2D2, FMO3, UGT1A3, UCHL5, HSD11B2, GRB14, HSPA9, WDR53, ENOPH1, CDC25A, MT1A, RAD1, NDUFS4, DEDD2, AKR1B10, DUSP2, INTS8, SQSTM1, WDR76, H2AZ1, COQ2, GBX2, CAPN11, KYAT1, COX5A, MRPL13, CEACAM1, TCOF1, TEC, ARAP1, ZNF165, CENPQ, KCNJ9, UCK2, LY6H, LSM3, DST, GPT2, EPB41, NKIRAS1, COX10, EPHA6, NGLY1, HAS1, CCT4, RNF175, RAB30, FETUB, NMNAT1, ZNF227, NAA50, BASP1, BAIAP2L2, TBP, FARP2, SARDH, FAF1, NOP14, ANKRD46, LYAR, ABCD4, HSF1, FAXC, HIBCH, NOLC1, LTAP1, TSLIG2, YRDC, ACSS3, TSPAN11, MAFG, HUS1, DMKN, CEP63, MECR, CYP26A1, MYO1D, SHCBP1, TFPI2, FARP1, ANKUB1, NOS1, CCNG1, HTR2A, ME2, GTF2E2, TTI2, WFDC6, MYEOV, EPM2AIP1, CCT5, DNAJB1, OIP5, TATDN1, MRPL15, BRD2, CILP2, SLC9A8, HSP90AA1, MDH1, HLCS, BFSP2, MPP7, EVX1, NDUFAF6, LEO1, PTPRM, RPL35A, DYDC1, ISL2, PCBD1, PTX4, ANKRD1, HSD17B2, CBR3, ZNF215, GNL3, TCAIM, RRP36, PABPC4, SLC7A6OS, C22orf42, MBD2, CIROZ, FRMD5, ACP6, NUDT19, PIM3, CKMT1A, PPP3CC, MKNK2, GTF3C6, KARS1, IER3IP1, NCDN, TIMMDC1, CCDC59, LTV1, GNPDA1, ACBD6, TFB2M, TOMM6, LIAS, TCEA2, SIAH2, KCNK13, SRPRB, KLF8, CYB5D2, PDIA2, RPP14, AP3B2, MBLAC2, MAP4K4, NSG2, TRIM59, NR4A3, EXOSC10, CDH18, NEUROG2, PRDX6, HMGB3, NDUFC2, CDK5R2, PCDH11X, SEC14L3, VPS52, REEP2, ECI2, COPS2, PRR5, HSPA4, GNG11, C6orf120, DYNC2I1, AQP10, EAF2, SLBP, STRADA, PI15, MRPS28, UQCRHL, MRPS10, RASL10A, SEZ6, BRIX1, EIF1B, NDUFAF1, COA4, LRRC14B, ELOC, ZNF710, PPARG, NDUFAF2, ZBTB32, SUCLG1, RRM1, MRPS25, CCNA2, TSKU, MCPH1, AP1S3, WNT10A, MRPL18, JAKMIP2, VDAC1, CTH, ETNPPL, MRPS30, TUFT1, NPM3, FREM2, CDK2AP2, DDIT3, TNFRSF11B, TGM1, UBE2QL1, SDHB, MTHFD1, RNF150, GMPS, ABCA5, CRYBA2, GABRG1, GPAT2, TCP1, MRPS6, SYNE2, NECAB3, TRPM4, SLC3A2, NXF1, VPS37A, MEPE, CSE1L, NEK9, PPP1R15A, RSL1D1, ZNF706, KCNA6, DUSP8, GSTA3, TRAPPC3L, ANKRD6, CACYBP, EOLA2, CCT8, KRT20, RETREG3, GPR83, CHCHD4, RAI2, CDIN1, PDCD5, RFK, ERICH5, RAD23A, FGF19, NQO1, FH, ASTL, FAM177A1, NIP7, JAKMIP3, RAPSN, WSB2, RPF2, ZNF473, TIMM21, ADI1, FSTL5, ADH5, TXNL1, TOMM70, GHITM, SLC25A26, LRRC31, RSPO4, BAG3, ANAPC10, INTS12, FHIT, IMMT, CYP2A6, RIMKLA, SLC22A16, PCLAF, RPAP2, LMBR1L, AK1, CYB5A, KLHDC1, AVEN, PTPRE, FMO5, STK36, STIP1, METTL5, UQCRC2, DTNBP1, VDAC2, MC4R, PRAME, DMRTA2, PAQR3, KRT40, C1orf87, CD27, GRIA4, SEH1L, POU3F1, ATP4B, GPX2, RAD51, LONRF1, CPB2, PSMA1, INTS13, PIWIL2, COMMD10, SLC25A48, ARSK, TMPO, UQCRB, ORC3, NCAPG, TPD52L1, DGCR8, CHAC2, OAZ1, FAM193A, ABCA2, SLC8A3, FEM1A, SLC25A47, KCNE4, INSM1, NOP56, CFAP95, LIF, TLX1, DIMT1, LRRC1, CCL2, NIPA1, MRPL47, UBE2U, PCDHGB6, TIMM9, OSBPL1A, DKC1, EXOC2, NSMCE2, CCNB1, MIX23, SCGB1A1, ERP27, NFIL3, FAM228A, KCTD9, LYSMD3, DPY19L4, PCDH11Y, CCNB2, ZDHHC14, TULP3, RANBP2, TIGD7, SLC25A21, GALNT8, MAP2K1, TRMT10C, PDHX, CHFR, TAF9, PINX1, AKNAD1, OXGR1, RSPO2, TSPEAR, MPHOSPH6, SMARCA2, SPATA6L, PAICS, NODAL, ZFAND2A, MSX2, FKBP4, IL33R, EPS15L1, SETX, RBMS2, IER5, KCNA2, DSCC1, SNRPD1, BIN1, CDC5L, CH25H, PTX3, JCHAIN, DCLRE1B, ANKRD35, PPP2CA, SULF2, CCDC190, DECR1, NME6, GRM3, AUNIP, MXD1, PTCD2, PDCD2, DNAJB4, PYCR1, PPP6R3, TAC3, PLEKHF2, RUNDC3A, RIDA, IRF4, MALT1, NUMB, ELP6, DEPTOR, GTF2IRD2, F13A1, TSPAN10, PPA1, UIMC1, SMO, SYTL2, DNAAF6, CRELD2, GYG1, PANX2, CMSS1, CHAC1, YBX1, HES2, UMPS, ALG12, KNCN, POLA2, GRIA1, EIF2A, VPS35L, CYP17A1, DHRS2, FGF20, EIF3H, UQCRH, NUDT11, BRF2, CNOT7, HPF1, MTRF1L, PADI3, CALML3, ZNF300, EIF1AD, ITGA1, MSMB, ADM, NDC80, TNN, LYRM9, TMCO5A, GNAL, STAT6, ITPKC, MRPS18B, SNRPC, SMC4, PSMD6, NCBP2, DHFR, HTATIP2, RSRC1, GPHN, PBK, PABPC3, DCTN6, CMC1, C4orf17, MND1, BMP5, DNAH17, NUP37, BCAS2, IRAK1BP1, NUP43, PABPC1, RAB15, TAMM41, NAMPT, SMAP1, AKR1E2, SLC7A5, INA, COA7, QDPR, ST13, OR2C1, VEZF1, THOC7, TRIP13, MTARC1, MYO16, TEX101, CSAG3, MTUS2, EP400, RAB6A, PRC1, FBXO5, SLC43A1, ATP9A, GMNN, LDLRAD4, EGR4, HSPA1B, PEX7, EXOC6, MRS2, HACL1, AIMP2, ODC1, ACP3, HYPK, NOP58, SLC16A1, HDIP1, CAPN14, SCD, TLN2, C1QBP, MKX, NOL7, GOLGA4, STX18, CAGE1, CCNH, TBCA, POU2AF1, ABHD3, ATP10A, XYLB, NOL10, CLEC2D, PRORP, C1RL, FKBP5, BYSL, HMGB2, ADH7, RPL7, RWDD1, JMJD6, CCNP, FASN, SLC25A33, EPRS1, PLG, GLRX3, LRRC57, CKS2, TSGA10IP, HERC3, NDUFAB1, NANP, PNMA8A, BCKDHB, KRT38, OSGIN2, EIF2B3, GRPEL2, MYO18B, POTEM, SPCS1, TRIM4, LY6G6D, SLC19A2, UCP3, SGK1, NOP10, GPR15, OPRL1, CWC27, RPUSD3, RASSF6, LSM2, PDCD2L, PCBD2, GABRA2, HACD3, PLAAT5, DYM, ZNF362, SLC5A8, PPIG, OTUD7A, HSPA6, SLC25A45, ADAMTS4, DNAJC19, MRPS27, NDUFB4, MRPL37, TMEM52, PODXL, NOPCHAP1, LRRIQ4, PTPRT, HAUS2, TARS1, MRPL46, HAUS1, MEP1B, TOMM22, MRPS17, MSH3, FZD2, TP53RK, MRPS22, STAC, USP46, SYT17, CENPN, C8orf33, PGM2, NETO2, HIBADH, FEZ1, HSPD1, STAMBP, OXNAD1, JAKMIP1, ARHGDIG, CCNE2, CACNB3, CD177, SUCLG2, CDC73, SYT7, HMCES, PLD6, BLK, BTF3, ACTRT3, ARHGEF10L, ENOX1, CENPL, MMP26, THADA, RIPK2, COL21A1, GATA1, ZC3H12A, NR4A1, YARS1, FAM89A, DPH6, ESYT3, CDK5R1, SLCO1A2, FAM222A, HYAL3, CD5, APLN, RPP40, DLX4, DHX40, NAE1, TMC1, BAG2, MTHFD2, GRPEL1, RIOK1, SCN3B, DCAF13, SORBS1, PRKAA2, ETFA, HDDC2, GINS2, NEIL2, ANO10, RAB6D, CCDC86, AMD1, ZNF689, SLC2A11, HSPE1, ACADL, CD8B, HSP90AB1, VPREB3, TLX2, SPDL1, SCGB1D1, PPA2, ACSM1, GDAP1, RCBTB2, PPEF1, LTK, ALPK2, PIMREG, SIN3A, MKRN2, PIP4P2, C18orf21, MICB, USP40, RNF125, NOP16, TCF7L1, EMC4, CKMT1B, RMDN3
